Paper: PMC12671786
Gene lists read by software from the paper's tables and supplementary files (Rummagene). Names were converted to human gene symbols, whatever the organism studied; row order is not kept.

Column: pone.0336979.s001.docx-0-ABCA4
Genes (37): ABCB11 ABCB4 ABCC8 ABCG5 ABCG8 ACADM ACADS AGK AGPS AKR1C2 AKR1C4 ALPL ANO5 APOB AQP2 ARG1 ARSA ARSB ARSL ASL ASPA ASS1 ATP8B1 AVPR2 BCKDHA BCKDHB BLM BMP1 BSND BTD CANT1 CAPN1 CAPN3 CBL CBS CBX2 CEP120

Column: pone.0336979.s001.docx-0-CHM
Genes (38): CHRNG CHST6 CLCN7 CLCNKA CLCNKB COL11A2 COL3A1 COL9A1 COL9A2 COL9A3 COMP CPS1 CPT1A CPT2 CRTAP CYBA CYBB CYP11A1 CYP11B2 CYP17A1 CYP21A2 CYP7B1 DBT DHH DHX37 DLL3 DOCK8 DUOX2 DUOXA2 DYNC2H1 DYSF EBP EDA EDAR EDN3 EDNRB ELP1 ERCC6

Column: pone.0336979.s001.docx-0-ERCC8
Genes (38): EVC EVC2 F12 F7 FGD1 FKBP10 FKRP FLNA FLNB FMO3 GALE GALK1 GALM GALNS GALT GATA2 GBA1 GCH1 GCK GCSH GHR GLUD1 GNAS GNE GNPAT GNRHR GUSB HADH HBA1 HBA2 HES7 HFE HLCS HMBS HNF4A HNRNPDL HSD17B3 HSD3B2

Column: pone.0336979.s001.docx-0-HSPG2
Genes (37): IDS IDUA IFITM5 IFT172 IGF1 IKBKG IL2RG INPPL1 INSR IVD IYD KCNH2 KCNJ1 KCNJ11 KCNQ1 KIAA0586 KIF21A KIF22 KITLG LAMA2 LBR LDLR LDLRAP1 LFNG LIFR LIPA LMNA LZTR1 MAGED2 MAP2K1 MAP2K2 MAP3K1 MAT1A MATN3 MCCC1 MCCC2 MCEE

Column: pone.0336979.s001.docx-0-MCOLN1
Genes (36): MESP2 MITF MMAA MMAB MMACHC MMADHC MMUT MOCS1 MOCS2 MRAS MTM1 MYO15A MYO6 MYO7A NAGLU NAGS NCF1 NCF2 NDP NDUFS2 NDUFV2 NEK1 NEU1 NPC1 NPC2 NR1H4 OAT OCRL PABPN1 PAH PAX3 PAX6 PAX8 PCBD1 PCSK9 PDHA1

Column: pone.0336979.s001.docx-0-PEX5
Genes (37): PEX7 PHOX2B PKD1 PKD2 PLOD2 PMM2 PNPLA2 POR POU3F4 PPARG PPIB PPP1CB PROC PROKR2 PRPH2 PTS QDPR RAG2 RASA1 RASA2 RB1 REEP1 RHO RP1 RRAS RS1 SCN5A SCO2 SERPINH1 SGCA SGCB SGCD SGCE SGCG SGSH SHH SHOC2

Column: pone.0336979.s001.docx-0-SHOX
Genes (37): SIX1 SIX3 SIX5 SLC12A1 SLC16A1 SLC25A13 SLC25A15 SLC25A20 SLC35D1 SLC37A4 SLC5A5 SMPD1 SNAI2 SOS2 SOX10 SOX9 SPG11 SPG7 SRD5A2 SRY STAR STAT3 STK11 STS SURF1 TBX5 TBX6 TCIRG1 TG TGIF1 TH TJP2 TMEM38B TOR1A TP53 TP63 TPO

Column: pone.0336979.s001.docx-0-TREX1
Genes (38): ABCD1 APC ATM CFTR CHD7 COL4A3 COL4A4 COL4A5 DDC DYNC2I2 EYA1 FOXL2 HDAC8 JAG1 NIPBL NOTCH2 NR0B1 PKHD1 RAD21 SMC1A SMC3 TGFBR1 TGFBR2 TRIP11 TRPV4 TSHR TTC21B TTR TWIST1 TYR UCP2 USH2A VHL WDR35 WFS1 WT1 ZFPM2 ZIC2

Column: pone.0336979.s001.docx-0-AR
Genes (38): ANOS1 ATL1 ATP7B COL5A1 COL5A2 DMD ETFA ETFB ETFDH EXT1 EXT2 F8 F9 FBN1 FBN2 G6PC1 G6PD GAA GCDH GJB2 GJB6 GLA HBB HEXA HPRT1 KDM6A KMT2D NF1 NF2 NR5A1 OTOF PCDH19 POU4F3 SCN1A SERPING1 SLC26A4 SLURP1 SPAST

Column: pone.0336979.s001.docx-0-AMT
Genes (38): A2ML1 BRAF CDKL5 COL11A1 COL1A1 COL1A2 COL2A1 CREBBP CYP27B1 EP300 FGF23 FGFR1 FGFR2 FGFR3 FOXG1 GLDC GPR143 HRAS IRF6 KIT KRAS LMX1B MECP2 NRAS OTC PHEX PTPN11 RAF1 RIT1 RUNX2 SLC22A5 SLC26A2 SOS1 SPRED1 TRAPPC2 TSC1 TSC2 WAS
